Paper: PMC11426119
Gene lists read by software from the paper's tables and supplementary files (Rummagene). Names were converted to human gene symbols, whatever the organism studied; row order is not kept.

Column: mmc2.xlsx-suppl_tab_S1-Table_S1_Pairwise_differential_gene_expression_between_WT_and_13Ala_PHOX2B_transfected_cells_either_17AAG_treated_or_untreated
Genes (149): ACAP3, ADCY9, AFF1, AKAP13, ANKRD11, ANLN, ANP32E, ARHGAP19, ARHGAP42, ARHGEF1, ARID4A, ATP13A3, BLTP3B, BUB1B, CABLES1, CACYBP, CASZ1, CC2D1B, CCT4, CCZ1, CDC27, CDSN, CEP152, CHTF18, CIDEB, CLIP4, CLSTN1, CLU, CTPS2, CTSL, CYTH3, DAZAP1, DCUN1D4, DDHD1, DGKD, DNAJB1, DNAJC16, DOCK6, DOT1L, DTX3L, E2F7, ECE1, EGR1, ENTR1, EPN2, ESYT2, FNDC3B, FRMD4B, GIT1, GOLGA6L1, GOLGA6L9, GOLM2, GPR32, H2AC18, HEG1, HLA-B, HLA-C, HSP90AA1, HSPA1A, HSPA1B, HSPA4, HSPA6, HSPA8, HSPB1, HSPE1, HSPH1, IFI27L2, IGF2BP1, ITGA9, ITGAL, KLF16, LARP1, LDLR, LMNB2, MAP4K4, MICAL3, MLLT11, MTCL3, NAGK, NCAPD2, NCOR2, NCR1, NFE2L1, NPIPA7, NSD2, NUDT4B, NUP98, P4HB, PAXIP1, PCYT1B, PDLIM5, PDP2, PIK3R4, PIP4K2B, PLK1, PLK2, PMS1, PPARGC1B, PSD3, PSMA2, PSMC1, PTOV1, PTPN12, PTPRK, PTPRU, PXDN, R3HDM1, RFWD3, RMND5A, RPL34, RPL39, RPS21, SEPTIN11, SERPINH1, SLC25A3, SLC35B4, SLC43A2, SLC9A1, SMC1A, SOD1, SOD2, SRC, SRP72, SSTR1, STIP1, SUGT1, TANC2, TASOR2, TCF3, TEAD1, TENM3, TENM4, TLN2, TMEM258, TNRC18, TRIM33, TRIP12, UBB, UBL5, UBXN7, UPK3BL2, USP22, WAPL, YIPF1, YPEL1, ZDHHC17, ZNF215, ZNF609, ZNF709
